Paper: PMC11332069
Source: Rummagene, which extracts columns of genes from supplementary tables. Genes are given as human symbols even where the study used another organism, and not in the table's order.

Column: DataSheet_1.pdf-5-Gene
Genes (31): B2M CD74 CFL1 EEF1D EIF4A2 FAU FTL GNAS HLA-A HLA-B HLA-DPA1 HLA-DPB1 HLA-E HMGB1 HNRNPA1 HNRNPA2B1 HNRNPH1 LENG8 MYL6 NACA NPM1 OAZ1 PCBP2 PPIA PTMA RPS13 RPS15A SF1 SRSF5 TPT1 UBB

Column: DataSheet_1.pdf-6-AES
Genes (42): ALDOA ATP5F1B ATP5MC2 CALM1 CCNI CD19 CIRBP COX4I1 CSDE1 CYBA DAZAP2 DDX39B EIF3F EIF3L EIF4B EIF4G2 EWSR1 GMFG HNRNPC HNRNPD HNRNPDL HNRNPK HNRNPU HSP90AA1 MATR3 MORF4L1 MYH9 NAP1L1 NPIPB5 NUCLEOLIN PFDN5 PFN1 PSMA6 PSME1 RBMX SERF2 SET SLC25A3 SRSF11 TPM3 YBX1 YWHAZ

Column: DataSheet_1.pdf-7-WIPF1
Genes (40): ACIN1 ARF1 ARPC2 ARPC3 BAG6 CD37 CD79B CD81 CDC37 CHD4 CLIC1 CNBP COX7C DCAF8 EDF1 EIF3G EIF4H EIF5A GABARAP HNRNPA3 HNRNPH3 HNRNPM HNRNPUL1 MAN2C1 NDUFV1 PABPN1 PNN PRKCSH RAP1B RBM5 SKP1 SPPL2B SRSF6 TKT TMA7 TMBIM6 TMEM259 TRIR U2AF1 USF2

Column: DataSheet_1.pdf-8-ATP5A1
Genes (41): ARL6IP4 ATP5ME C11orf58 CCNL2 CHCHD2 CPNE1 CSNK2B CTBP1 CYFIP2 DDX39A EIF3K FNBP4 GDI2 HDGF LAMTOR4 MDM4 MRFAP1 PARP1 PAX5 POLR2A PRRC2A PSMB4 SASH3 SATB1 SH3BGRL3 SNRNP200 SNRPB SRP14 SRSF7 ST13 SUB1 TARDBP TCP1 TMEM123 TYK2 U2AF2 UBAP2L UBXN1 VPS51 ZNF207 ZRANB2

Column: DataSheet_1.pdf-9-RAN
Genes (42): ACTN4 AP2M1 ATP6V1G1 CAPNS1 CCAR2 CLASRP COX6A1 COX8A CPSF1 DHX15 DUS1L FKBP8 FLII FXR1 GANAB GPX4 HCLS1 ILF2 KPNB1 P4HB PABPC4 PARK7 PHB2 PSMA1 RALY RBM17 RBM25 RBM4 RNF44 SF3A2 SF3B2 SLC38A2 SLTM SMARCE1 SNX2 SREK1 STXBP2 TRA2A UBL5 UQCRB UQCRC2 XRCC6

Column: DataSheet_1.pdf-10-APRT
Genes (40): ADD1 ARPC4 ATF6B ATP5MG BCR CAP1 CNDP2 COPE COX6B1 CSNK1G2 DBI DDX42 ENSA ERGIC3 KLC1 MAX MYO9B NDUFB8 OS9 OST4 PAIP2 PCM1 PDCD6IP PPIB PPP2R1A PRRC2C PSMA7 PSMD2 SAFB SAP18 SBF1 SF3A1 SPTAN1 SRRM1 STX16 TGOLN2 TRIP12 TUFM VPS28 WAC

Column: DataSheet_1.pdf-11-COX7A2
Genes (41): ACTR3 AKAP17A APH1A ARFGAP2 ATP5F1C ATP5PB ATP6V0B AUP1 CIC COX6C CS CTNNB1 DDX6 DMTF1 FMC1-LUC7L2 GRAMD1A HSPA9 IK KTN1 MAF1 MLF2 MTCH1 MTPN NCOR2 NDUFA11 NDUFA13 OXA1L PNPLA2 PPP1CB PPP1R12C RAD21 RBM8A RNF10 SCAF11 SH3BGRL TCERG1 U2SURP UBE2V1 UFC1 WDR1 YWHAB

Column: DataSheet_1.pdf-12-DHX9
Genes (36): ALYREF ANAPC5 ANKHD1 BNIP2 CAPRIN1 CASC3 CIZ1 CSNK1A1 CTDSP2 DCTN2 DDB1 FBRS FIS1 HDLBP HMG20B IDH3B INTS11 NAP1L4 NCOA4 NUCB1 PCNP PDCD4 PIH1D1 PKN1 PSMB1 RAB5C SAFB2 SDR39U1 SEC31A SLC25A36 SLC75A1 SMARCB1 SORL1 SRSF4 SUPT5H SZRD1

Column: DataSheet_1.pdf-14-B2M
Genes (42): ALDOA CFL1 COX4I1 EEF1D EIF4A2 FAU FTL GNAS HLA-A HLA-B HLA-DPA1 HLA-DPB1 HLA-E HMGB1 HNRNPA1 HNRNPA2B1 HNRNPC HNRNPD HNRNPDL HNRNPH1 HNRNPK HNRNPU LENG8 MYL6 NACA NPIPB5 NPM1 NUCLEOLIN OAZ1 PCBP2 PFN1 PPIA PTMA RPS13 RPS15A SERF2 SF1 SRSF5 TLE5 TPM3 UBB YBX1

Column: DataSheet_1.pdf-15-CIRBP
Genes (42): ATP5F1B ATP5MC2 CALM1 CCNI CD19 CD79B CNBP CSDE1 CYBA DAZAP2 DDX39B EIF3F EIF3L EIF4B EIF4G2 EWSR1 GABARAP GMFG HNRNPA3 HNRNPM HNRNPUL1 HSP90AA1 MAN2C1 MATR3 MORF4L1 MYH9 NAP1L1 PABPN1 PFDN5 PSMA6 PSME1 RBM5 RBMX SET SLC25A3 SPPL2B SRSF11 TKT TMEM259 TRIR WIPF1 YWHAZ

Column: DataSheet_1.pdf-16-ARPC2
Genes (39): ACIN1 ARF1 ARPC3 ATP5F1A BAG6 CD37 CD81 CDC37 CHCHD2 CHD4 CLIC1 COX7C DCAF8 EDF1 EIF3G EIF4H EIF5A GDI2 HNRNPH3 MRFAP1 NDUFV1 PAX5 PNN PRKCSH PSMB4 RAP1B SASH3 SKP1 SRP14 SRSF6 ST13 TCP1 TMA7 TMBIM6 U2AF1 U2AF2 UBAP2L USF2 ZNF207

Column: DataSheet_1.pdf-17-ARL6IP4
Genes (42): ATP5ME C11orf58 CAPNS1 CCNL2 CLASRP CPNE1 CPSF1 CSNK2B CTBP1 CYFIP2 DDX39A DUS1L EIF3K FLII FNBP4 GANAB HDGF LAMTOR4 MDM4 PABPC4 PARP1 POLR2A PRRC2A RAN RBM17 RBM25 SATB1 SF3A2 SH3BGRL3 SNRNP200 SNRPB SREK1 SRSF7 SUB1 TARDBP TMEM123 TYK2 UBL5 UBXN1 UQCRC2 VPS51 ZRANB2

Column: DataSheet_1.pdf-18-SNX2
Genes (40): ACTN4 ADD1 AP2M1 APRT ATF6B ATP6V1G1 CCAR2 CNDP2 COPE COX6A1 COX6B1 COX8A DHX15 FKBP8 FXR1 GPX4 HCLS1 ILF2 KPNB1 P4HB PAIP2 PARK7 PHB2 PSMA1 RALY RBM4 RNF44 SAFB SF3B2 SLC38A2 SLTM SMARCE1 SPTAN1 SRRM1 STX16 STXBP2 TRA2A TUFM UQCRB XRCC6

Column: DataSheet_1.pdf-19-PSMD2
Genes (41): ACTR3 ARFGAP2 ARPC4 ATP5MG AUP1 BCR CAP1 COX7A2 CS CSNK1G2 CTNNB1 DBI DDX42 DMTF1 ENSA ERGIC3 KLC1 KTN1 MAX MLF2 MTCH1 MYO9B NDUFB8 OS9 OST4 PCM1 PDCD6IP PNPLA2 PPIB PPP2R1A PRRC2C PSMA7 SAP18 SBF1 SCAF11 SF3A1 TGOLN2 TRIP12 VPS28 WAC WDR1

Column: DataSheet_1.pdf-20-RAD21
Genes (42): AKAP17A ANKHD1 APH1A ATP5F1C ATP5PB ATP6V0B CAPRIN1 CASC3 CIC CIZ1 COX6C CSNK1A1 DCTN2 DDX6 DHX9 FBRS FMC1-LUC7L2 GRAMD1A HDLBP HMG20B HSPA9 IK INTS11 MAF1 MTPN NCOR2 NDUFA11 NDUFA13 NUCB1 OXA1L PPP1CB PPP1R12C RBM8A RNF10 SH3BGRL SUPT5H SZRD1 TCERG1 U2SURP UBE2V1 UFC1 YWHAB

Column: DataSheet_1.pdf-21-CTDSP2
Genes (22): ALYREF ANAPC5 BNIP2 DDB1 FIS1 IDH3B NAP1L4 NCOA4 PCNP PDCD4 PIH1D1 PKN1 PSMB1 RAB5C SAFB2 SDR39U1 SEC31A SLC25A36 SLC75A1 SMARCB1 SORL1 SRSF4
